Paper: PMC10941628
Source: Rummagene, which extracts columns of genes from supplementary tables. Genes are given as human symbols even where the study used another organism, and not in the table's order.

Column: Table1.XLSX-Table_S1-Supplementary_Table_1_Significantly_different_expressed_genes_between_the_two_CRG-subgroups
Genes (83): TAAR2, CDC20, FAM219A, UCKL1, OPN1LW, GABRP, GPC4, DNAL4, KLKB1, KRT31, FOXL1, TBATA, CPXM1, FBN1, ACKR5, CNTNAP1, KLHL17, RPL3L, HMX2, KRTAP2-1, NAT14, ADRB3, UPK3B, GPR12, FAM180A, EVX1, CECR2, TIAM1, ASPHD1, MYEOV, ADRA1D, RASAL1, TJP3, LYZL1, EFCAB3, AMN, SLC22A10, MAP1LC3A, SLC16A11, OR10A5, ZDHHC8, TRPM5, PROKR1, FGF3, OR4D2, CALML4, LALBA, LTA, NOVA2, OR1S2, CYP2B6, ARHGEF16, FFAR3, ACER1, SFTPA1, KRTAP11-1, KRTAP4-11, MAPK11, GPR119, OR10A4, OR2A25, HTR1B, LHFPL5, OXER1, MYOG, OPRL1, C1S, TACR1, TTC9B, NAT10, REEP1, SLC34A1, DYRK1B, F12, ATXN1L, SHD, PLCXD2, PGF, WDR93, SMR3A, P2RX3, PPIH, OTP
